Paper: PMC4053980
Gene lists read by software from the paper's tables and supplementary files (Rummagene). Names were converted to human gene symbols, whatever the organism studied; row order is not kept.

Column: gb-2014-15-2-r37-S11.txt--name
Caption: Such eQTLs were found for 420 (4.4%) genes and involved 9,674 SNPs (Additional file **11**)  Additional file 11Significant eQTL-Ref8 gene pairs  Click here for file
Genes (366): ABHD10, ABHD12, ABT1, ACOX3, ACP6, ACSL3, ADA2, ADAM15, ADAMTSL1, AFG2B, AGA, AGPAT2, AGT, AKR1C2, ALDH6A1, ALG11, AMACR, AMFR, ANAPC13, ANKMY1, APLP2, ARHGAP28, ARHGEF19, AS3MT, ASL, ASPHD2, ATG16L1, ATP13A1, ATP5IF1, ATP5MC2, ATP5MK, ATP7B, AVL9, AXIN1, AZIN1, BCR, BRWD1, BST1, CAMKK2, CAPN15, CARD8, CBY1, CC2D1B, CCT5, CDC34, CDH15, CEP89, CHD1L, CHRAC1, CHURC1, CLEC2B, CLXN, CNGA3, CPEB4, CPNE1, CRELD1, CRIPT, CRISPLD2, CRLS1, CRYBB2, CRYZ, CTXN1, CWF19L1, CYB5D2, CYP4V2, DCAKD, DCLRE1B, DECR2, DENND5B, DET1, DGKI, DHRS4L2, DHX38, DISP2, DNAAF19, DNAJC15, DPYSL4, DSTN, DUS3L, DYNC2I1, ECHDC3, EEF1AKMT3, EFHB, EFTUD2, EID1, EID3, EIF2B2, EIF5A, ENOSF1, ENTPD4, ERMAP, ESPNL, EXOSC7, EXT2, FAHD1, FAIM, FAM114A1, FAM120B, FAM149A, FAM174B, FBLN1, FBXO17, FBXO28, FDX1, FECH, FILIP1, FN3KRP, FOXRED1, GALNS, GALNT4, GATC, GBP3, GCN1, GFM1, GLI3, GNAI3, GNB1L, GNB5, GOLGB1, GPER1, GPX7, GRIN3B, GRK4, GSTM3, GSTT1, GSTT2, GTF2A1L, GUCA1B, GUF1, HAX1, HFE, HLA-A, HLA-DMA, HLA-DMB, HLA-DPA1, HLA-G, HMBOX1, HMGN1, HNRNPF, HR, HTATIP2, HYAL3, ICE2, IFIT5, IFNAR2, IFT38, INPP5E, INTS4, INVS, IPO7, IQCB1, IRAG1, IREB2, JMJD4, KANK2, KCNJ6, KCTD10, KLHDC10, KLHDC4, KLHL27, KYAT3, LARS2, LDHC, LEPROT, LHX8, LIMCH1, LIN7B, LPCAT2, LRFN5, LRRC8C, LRRK1, LSM14A, LTBR, LTC4S, MAD2L1BP, MANBA, MAP3K2, MAU2, MC1R, MCOLN2, MEAK7, MED4, METTL27, MGMT, MIX23, MMP2, MON1B, MPPE1, MRPL21, MRPL43, MRPL52, MRPL54, MRPS10, MRS2, MTG1, MTRR, MUC20, MYOM2, N4BP2L2, NAAA, NAPRT, NEIL2, NEO1, NGEF, NME1, NME7, NQO2, NSA2, NSFL1C, NT5C3B, NUDT2, ORMDL1, OSBPL2, P2RX4, P4HA2, PARD6G, PDS5B, PEX5, PEX6, PGGHG, PGM5, PHACTR4, PHF11, PHIP, PIGN, PIGP, PKIA, PLA2G4C, PLEC, PLEKHB2, PLPP2, PNPLA7, PNPT1, POGLUT1, POLR2J, POLR2J3, POLR2L, POMZP3, PPIL3, PRKAR1B, PRMT7, PRPF31, PRPH2, PSEN2, PSG4, PSG5, PSG7, PTER, PTPN14, RAB3B, RABEP1, RBM6, RBMS2, RCHY1, RDH13, RHPN2, RIDA, RNF138, RNF34, RPH3AL, RPL14, RPL8, RPP25, RPP38, RPS6KA2, RRP15, RRP7A, RSU1, RTN4IP1, S100A16, SCAPER, SERINC2, SETD4, SF1, SF3A1, SFTPD, SHC3, SHMT1, SIRAL2, SLC16A7, SLC25A26, SLC39A8, SLF1, SMG7, SMUG1, SMYD4, SNAP29, SND1, SNU13, SNX19, SOCS5, SORD, SOS1, SPATA20, SPG7, SPSB2, SPTY2D1, SRGAP1, SRGAP2, ST7L, STARD10, STAT6, STON1, SYNM, TAF1C, TAP2, TAPBPL, TCFL5, TFG, THAP6, THEM4, THOC3, TIGD5, TIMM10, TIMM22, TIPRL, TM4SF1, TMEM128, TMEM25, TMEM80, TMEM9, TNFRSF10A, TRAPPC4, TRIM13, TRIM4, TRIM5, TRIP4, TRNT1, TSFM, TTC32, TTLL12, UBAP2L, UBR7, UHMK1, UQCC1, VAMP4, VAPA, VARS2, VASP, VHL, VPS28, WAC, WDR18, WDR4, WDR41, WDR48, WDR55, WFDC3, WWP2, XAF1, XRCC1, XRN2, XTBD1, ZBTB25, ZC3HAV1, ZCRB1, ZFAND2A, ZKSCAN1, ZNF266, ZNF274, ZNF286A, ZNF334, ZNF471, ZNF586, ZNF654, ZNF721

Column: gb-2014-15-2-r37-S13.txt--genename
Caption: their body or 250 kb on either end (absolute value Spearman’s rho >0.506, P-value <5.**13**)  Additional file 13Signficant CpG probe-Ref8 gene methylation-expression correlation pairs  Click here for file
Genes (544): ABAT, ABCB9, ABCC9, ABLIM1, ABLIM3, ACAA1, ACD, ACVRL1, ADAM23, ADAMTS9, ADCY1, ADCY3, ADCY7, ADPRHL1, AFAP1, AGL, AGO2, AIRE, AKR1B1, AKR7A2, AKR7A3, ALDH3A1, ALDH4A1, AMACR, ANGPT2, ANKDD1A, ANKRD10, ANKRD6, ANO4, AP3D1, APBB1IP, APCDD1, APCDD1L, AQP9, ARHGAP20, ARHGAP28, ARHGEF3, ARID5A, ARL16, ASPH, ASS1, ATP6V1B1, ATXN2, B4GALT6, BACH2, BAG6, BAIAP2L2, BAMBI, BANK1, BASP1, BCCIP, BCHE, BCL11A, BDKRB2, BDNF, BIRC6, BTBD3, C1QTNF3, CACNA1C, CACNB2, CADPS, CADPS2, CAMK2A, CAPS, CARD6, CAT, CATSPER1, CAV1, CBFB, CBX7, CCDC24, CCDC51, CCN5, CCR6, CD40, CD9, CDH10, CDH13, CDH18, CDH4, CDKN1C, CDO1, CDON, CELF2, CFD, CGB5, CHN2, CHRAC1, CHST15, CLEC12A, CLEC14A, CMPK2, CMTM8, CNIH1, CNN1, CNTN1, COL18A1, COL23A1, COL6A3, COL7A1, COL8A1, COLGALT2, COQ8B, COX7A1, CPE, CPNE8, CPT1A, CPXM2, CRELD1, CRIM1, CRIP2, CSRP1, CST6, CTBP1, CTF1, CTSC, CTSH, CYYR1, DACT1, DAPK1, DAPP1, DBN1, DCLK1, DDX43, DENND1A, DEPTOR, DHRS3, DISP2, DKK3, DLX1, DNAJC15, DNALI1, DOK5, DRC11, DRG2, DYNC1H1, DYNC1I1, DYNC1LI2, DYRK3, EBF3, EDIL3, EEF2, EFNB2, EGFL8, EGFLAM, EHD3, EID3, EIF4G1, ELN, EMILIN3, EN1, EPDR1, EPHA4, ERAL1, ERCC3, ERRFI1, ESR1, EXO1, EXTL1, EYA1, F10, FAIM2, FAM131A, FAM174B, FAM3C, FAR2, FBN2, FCHSD2, FEM1B, FERMT2, FERMT3, FGF18, FGF9, FHL2, FMN2, FMO4, FN1, FOXC2, FOXD2, FOXF1, FOXF2, FOXL2, FOXP2, FOXQ1, FRMD4A, FSTL5, FZD4, GABRB3, GAD1, GALNT10, GARIN5A, GATA2, GFRA1, GHDC, GHR, GJD3, GMEB1, GOLGA7, GOSR2, GPR37, GRAMD2B, GRIK2, GSC, GSTM1, GSTM2, GSTM3, GSTT1, GULP1, H1-10, HAND2, HAPLN1, HCLS1, HERC3, HEYL, HIC1, HLA-DPA1, HOXA10, HOXA11, HOXA13, HOXA4, HOXA5, HOXA9, HOXB2, HOXB3, HOXB4, HOXB5, HOXB6, HOXB7, HOXB8, HOXC4, HOXC5, HOXC6, HOXC8, HOXC9, HOXD10, HOXD11, HOXD3, HOXD4, HOXD9, HPCAL1, HSD17B14, HSPA1A, HSPB3, HSPB8, HTATIP2, HTR2B, HTRA2, HVCN1, IGFBP7, IL18R1, IL6, IL6R, INHBB, INTS1, IRS1, IRX1, IRX2, IRX5, ISCU, ISLR, ISYNA1, ITGA11, ITGA3, JAZF1, KBTBD11, KCNA4, KCND2, KCNJ8, KCNK1, KCNS1, KHDRBS3, KIDINS220, KLHL36, KRT19, KRTAP1-3, LDHC, LEF1, LEPR, LGALS3BP, LGALS9, LGR4, LHX2, LHX8, LIPA, LMNA, LMO3, LNX1, LONP2, LOXL1, LOXL3, LRIG1, LRRC20, LTBP4, LXN, LYN, MAD1L1, MAF, MALL, MAP7, MAPKAPK3, MARVELD2, MED30, METRNL, METTL27, MFAP5, MFGE8, MICALL2, MLLT10, MLPH, MMP14, MOCOS, MRGPRF, MRPL2, MST1R, MTUS1, MXD1, MYH9, MYOM2, NAPRT, NAV2, NBL1, NCK1, NDRG4, NFIB, NKTR, NMNAT2, NNAT, NPR3, NR2F1, NR2F2, NRP1, NRXN2, NTF3, NTHL1, NUP160, NXN, OLFM1, OPA3, OSR2, OXTR, P2RX4, P2RY11, P4HA2, PACSIN3, PAG1, PALM, PAQR4, PARVB, PAX8, PCBP3, PCDH7, PCDHB5, PCID2, PDE1C, PDGFRL, PEX6, PFKFB3, PFKFB4, PGM5, PHACTR3, PI16, PIDD1, PLA2G4C, PLCG2, PLD2, PLEC, PLEKHO2, PLOD2, PLPP4, PLPP7, PLXDC2, PNKD, POLDIP3, POMC, POPDC3, PPARG, PPARGC1A, PPP2R2B, PRDM1, PRDM16, PRDX2, PRDX5, PREB, PRICKLE1, PRKAR1B, PRKDC, PRPH2, PRR7, PRRX1, PSD3, PSEN2, PSMB9, PSMD9, PSTPIP2, PTGDS, PTGER3, PTK7, PTPN14, PTPRE, PTPRU, PUSL1, RAB15, RAB28, RAB36, RAB38, RAD9A, RAPGEF3, RARA, RASD2, RASIP1, RDH10, RER1, RFC3, RGL1, RHOD, RIMS1, RND2, RNF212, RNF41, RPH3AL, RSAD2, RUFY3, RUNDC3B, RUNX3, S100A4, SAMD14, SAMD5, SATB2, SCN1B, SCNM1, SEMA4D, SEMA7A, SEPTIN9, SERP2, SERPINH1, SFSWAP, SGCA, SGCG, SH3BP2, SIGIRR, SIL1, SIX1, SKP2, SLC16A5, SLC25A37, SLC29A1, SLC2A14, SLC35A3, SLC35A5, SLC37A3, SLC5A3, SLFN12, SMOC2, SNCAIP, SNIP1, SNTB1, SOBP, SORBS2, SORCS2, SORT1, SOWAHC, SOX11, SOX9, SPON2, SPTBN1, SQOR, SRP14, SSBP4, ST3GAL1, ST6GAL1, ST8SIA2, STARD5, STAT5B, STK11, STK17A, STK32B, STXBP6, SUSD2, SYT1, TAFA2, TAFA5, TAGLN, TAS1R1, TBX1, TBX15, TBX2, TBX3, TBX5, TCF21, TFAP2A, TFAP2C, TIAM1, TLR4, TM4SF1, TMEM127, TMEM140, TMEM176A, TMEM176B, TMEM41A, TMTC1, TMTC2, TNFRSF19, TNFRSF25, TNFRSF6B, TNFSF10, TNFSF4, TNS3, TOM1L1, TPK1, TRAM2, TRPC6, TRPV2, TSPAN10, TSPAN9, TTC12, TUBA4A, TULP4, TUSC3, TXNL4A, UBR4, UCHL1, UNC5B, UNC93B1, VAT1L, VIT, VSNL1, VWCE, WNT11, WNT16, WNT5A, WWP2, XDH, ZBP1, ZBTB17, ZFAND2A, ZFHX4, ZFPM2, ZIC4, ZNF365, ZNF423, ZNF446, ZNF451, ZNF608, ZUP1
